Paper: PMC7756688
Gene lists read by software from the paper's tables and supplementary files (Rummagene). Names were converted to human gene symbols, whatever the organism studied; row order is not kept.

Column: datasheet1.docx-1-Gene
Caption: Click here for additional data file
Genes (17): KNG1, MTHFR, FGA, F5, CHRM4, F3, F11, IGFBP3, FGG, F8, F2, CBS, ADCY1, THBD, KLKB1, FGB, CD93

Column: datasheet1.docx-2-Name
Caption: Click here for additional data file
Genes (50): SRF, TNFRSF8, FAT1, IGFBP3, FGA, ICAM3, WIF1, F2, THBD, CD93, ADIPOQ, CHRM4, PNPLA2, SSTR4, F5, SELP, MTNR1A, NPPB, CBS, ICAM4, ATP1B1, NPPA, SPI1, F3, S1PR5, NME7, CEL, AK8, PDE4A, ICAM1, SELE, ADCY1, F13A1, CHD7, MTHFR, NR1H3, F8, LEMD3, FGB, F11, SMARCA4, DGKZ, TACR2, KLKB1, FGG, KNG1, HRG, SELL, CARM1, LANCL1
